Gene lists read by software from the paper's tables and supplementary files (Rummagene). Names were converted to human gene symbols, whatever the organism studied; row order is not kept.

Genes (5): DNAH11, FUT2, CFTR, MMP1, MBL2
Column: ERR-0055-2024.nxml-TABLE_1-Gene

Paper: PMC11220622
